Paper: PMC13593572
Gene lists read by software from the paper's tables and supplementary files (Rummagene). Names were converted to human gene symbols, whatever the organism studied; row order is not kept.

Column: 43588_2026_1030_MOESM8_ESM.xlsx-c_dotplot_COVID-19-features_plot
Genes (8): CD3D CD4 CD8A CX3CR1 GNLY GZMB GZMK SLAMF7

Column: 43588_2026_1030_MOESM8_ESM.xlsx-h_heatmap_exhaustion-Feature
Genes (27): ACVR1C CCL4 CCR1 CCR2 CCR3 CCR6 CD244 CD40 CXCL10 CXCL8 CXCR3 CXCR4 CXCR5 EDAR IFNGR2 IL18BP IL1B IL1R2 IL6R IL7R LAG3 LTB PDCD1 TIGIT TNF TNFRSF13B TNFRSF25

Column: 43588_2026_1030_MOESM8_ESM.xlsx-l_volcano-row
Genes (471): AAK1 ABCE1 ABHD17A ABI3 ACSL1 ACTB ACTG1 ACTN4 ADAM10 ADAM12 ADGRE5 ADGRG1 ADGRG5 AFTPH AGTRAP AIMP1 ALOX5AP ANAPC11 ANP32E ANXA2 AP1M1 APLP2 APOBEC3C APOBEC3G AQP3 ARFGAP3 ARFRP1 ARHGAP26 ARIH1 ARIH2 ARL8B ARRDC3 ASCL2 ATF7IP2 ATG5 ATOX1 ATP1B3 ATP6V0B ATPAF1 AZI2 BABAM2 BCL11B BCL2A1 BEX2 BHLHE40 BIN1 BLTP3B BRD2 BTN2A1 BUD23 C12orf57 C17orf67 C1orf56 CAB39 CALR CAPZA2 CARD16 CATSPERB CCDC43 CCDC69 CCL3 CCL3L1 CCL4 CCL4L2 CCM2 CCNT2 CCPG1 CCR1 CD244 CD27 CD300A CD320 CD52 CD58 CD63 CD8B CDC14A CDC42EP3 CDK2AP2 CDKAL1 CEBPB CEBPZ CFAP68 CHMP4B CISD3 CLIC1 CLIC3 CMC1 CNIH1 COTL1 COX17 COX20 COXFA4L3 CPNE2 CREM CRIM1 CRIP1 CSF3R CST3 CST7 CTSC CTSW CUL9 CX3CR1 CXCR4 CXorf38 CYB5A CYSTM1 DAD1 DBI DDHD1 DDX39A DERL1 DGCR6L DHX30 DHX36 DMAC2L DNAJB1 DNAJB11 DNAJC15 DPY30 EEF1B2 EEF1E1 EFHD2 EIF1AY EIF2AK2 EIF3J EIF4E3 EIF4G1 EIF4G3 ELOC ELOF1 ELOVL6 EMC6 EML5 EPB41 EXOSC9 FABP5 FAM133B FAM174C FAM32A FBXO6 FCER1G FCGR3A FCGR3B FCN1 FDX1 FFAR2 FGFBP2 FGR FIS1 FKBP2 FLNA FOS FPR1 FRA10AC1 GADD45GIP1 GAPDH GGA1 GLUL GNLY GOLGB1 GPATCH11 GSTP1 GTF2B GZMA GZMB GZMH GZMK H1-4 H2AC6 H2AJ H2AX H2BC5 HBB HECTD1 HERC5 HES4 HIF1A HOPX HPF1 HSP90AA1 HSP90B1 HSPA1A HSPA5 HSPB1 HSPE1 HSPH1 IER2 IFI27 IFI27L2 IFIT2 IFIT3 IFITM3 IFNG IGF2R IL12RB2 IL16 IL1R2 IL1RN IL2RB IL7R IMMP2L INPP5D IRF7 IRF9 ISG15 ISG20 ITGAL ITGB2 ITPA ITSN2 IVNS1ABP JAK3 JPT1 JUN JUNB KDR KIAA0319L KIN KLHL36 KLRF1 KMT5A KMT5B KPNA2 KRT10 KSR1 LAG3 LAGE3 LAMP3 LAMTOR2 LCP1 LDHB LDLRAP1 LEPROTL1 LGALS1 LMNB1 LOC102723407 LSM6 LSM7 LTA LTB LTBP4 LUC7L3 LYAR LYZ MAF MAN1A1 MAP3K8 MARCHF5 MARCHF8 MAT2B MCTP2 ME1 MGA MIEN1 MIF4GD MMP24OS MNDA MRPL10 MRPL27 MRPL33 MRPL44 MRPL57 MRPS21 MT1X MT2A MTHFD2 MTX1 MVD MX1 MXD1 MYDGF MYO1D MYOM2 NAA20 NAE1 NAMPT NAXE NBN NBPF19 NDFIP2 NDUFAF8 NDUFB5 NELL2 NKG7 NOC2L NR3C1 NR3C2 NSG1 NSUN5 NT5DC1 NTAN1 NUS1 NXT1 OBI1 ORAI1 PBXIP1 PDCD10 PDIA4 PDIA6 PELI1 PER1 PFDN6 PHC3 PIK3AP1 PIK3IP1 PIK3R1 PKM PLAC8 PLCG1 PLEK PPCS PPIB PPIH PRDM1 PREX1 PRF1 PRKX PSD4 PSMC2 PSMD12 PSMG4 PTGDS PTGER4 PTGES2 PTMS PXN PYHIN1 RAB10 RAB33A RAC1 RALBP1 RBMS1 RBPJ RBX1 RCAN3 REC8 RFC1 RGS10 RHOU RICTOR RIGI RNF181 RNF34 RNMT RNPC3 RPA2 RPL13 RPL3 RPL32 RPL5 RPL8 RPLP0 RPLP1 RPRD2 RPS12 RPS18 RPS2 RPS3A RPS5 RPS6 RPS8 RRBP1 RSAD2 RWDD1 S100A11 S100A8 S100A9 S1PR5 SAMM50 SAT1 SAT2 SCO2 SEC13 SEC61B SELENOS SERPINB1 SH2D2A SH3BGRL3 SH3KBP1 SIPA1L1 SIVA1 SLA SLAMF1 SLAMF7 SLC38A1 SLC38A2 SLC4A10 SMG1 SMG7 SNAI3 SNAPC2 SNX5 SORL1 SPATA13 SPATS2L SPON2 SPTLC1 SRGN SRPK2 SS18L2 SSBP3 STARD7 STK38 STN1 SYNGR2 SYTL3 TALDO1 TANK TAOK3 TARS1 TBX21 TCERG1 TES TESK1 THEMIS2 THOC7 TMEM126B TMEM160 TMEM204 TMEM219 TMEM222 TMEM242 TMEM267 TMEM273 TNF TNFSF10 TNFSF13B TPM4 TPRKB TPST2 TPT1 TRADD TRAPPC10 TRAT1 TRMT112 TSLIG1 TSPAN32 TSPO TTC38 TUBA1B TUBA1C TUBB TUBB4B TUT4 TUT7 TXN TXNDC17 TXNIP TYMP TYROBP UBAC2 UBE2E3 URM1 USP3 USP36 VPS11 WDR1 WDR20 XIAP YWHAQ ZAP70 ZDHHC20 ZEB2 ZNF22 ZNF350 ZNF430 ZNF706 ZRSR2 ZYX
